Paper: PMC9604081
Source: Rummagene, which extracts columns of genes from supplementary tables. Genes are given as human symbols even where the study used another organism, and not in the table's order.

Column: ijms-23-12640.nxml--Intronic_Variant
Caption: located outside the canonical splice regions and were considered deep intron variants (Figure 1, **Table 2**)  In silico prediction and experimental effect of variants. Allele frequency obtained from the gnomAD database (allele count/allele number of European population). NA = not availableGenetic VariantANK2LAMA4MYBPC3MYPNRYR2SCN10ASLMAPTGFBR3TTNMYH6AKAP9TMEM43DMDFLNCTNNT2CACNA2D1TRDN
Genes (17): AKAP9, ANK2, CACNA2D1, DMD, FLNC, LAMA4, MYBPC3, MYH6, MYPN, RYR2, SCN10A, SLMAP, TGFBR3, TMEM43, TNNT2, TRDN, TTN
